Paper: PMC11070094
Source: Rummagene, which extracts columns of genes from supplementary tables. Genes are given as human symbols even where the study used another organism, and not in the table's order.

Column: 13039_2024_Article_680.nxml-Table_2-Gene
Genes (10): B2M STAT1 JAK2 IRF2 NLRC5 JAK1 PTEN IFNGR1 CIITA IRF1

Column: 13039_2024_Article_680.nxml-Table_3-Gene
Genes (12): HLA-B IRF1 JAK1 JAK2 HLA-A NLRC5 PTEN HLA-C STAT1 B2M IRF2 CIITA

Column: 13039_2024_680_MOESM3_ESM.xlsx-genomic_reference-Gene
Genes (23): TAP1 HLA-DQA1 TAP2 IFNGR1 HLA-DRB5 HLA-DPA1 IFNGR2 STAT1 HLA-DQB2 NLRC5 HLA-C IRF1 HLA-B JAK1 B2M PTEN HLA-DRA HLA-DQB1 HLA-A HLA-DPB1 CIITA JAK2 IRF2

Column: 13039_2024_680_MOESM6_ESM.xlsx-DEGs_MHC_I_High-gene
Genes (273): FGFBP1 FSTL3 DIPK1B MYO16 PLA2G2D SLC34A2 NCAM2 CDX2 DUSP5 DLL3 RELN UBD KRT19 TMEM176B HLA-C PPP1R16B HAPLN3 AARD SULT1C2 LRRTM4 MUC16 FKBP1B HAS2 HLA-B IL12A SLC6A17 LIX1 REEP2 CXCL8 SCGB1A1 ISX RBP1 SEZ6L UGT2B15 LAIR2 FNDC9 PRR18 S100A9 SIT1 CD3D MLNR GZMH CD8A CTLA4 SCUBE2 CCL2 KRT6A SGCA KLK5 ZIC3 ZNF830 PHLDA1 FMO2 IFI27 MFSD2A STMN2 BAIAP2L2 CDO1 BST2 GNA15 FABP4 RGS16 TNFRSF12A BAAT GPX7 DCST1 CXCL6 ARID5A TNFRSF9 HLA-G ANXA2 PLAAT4 PTPRN SPINK2 GJB3 DEFB1 ACY3 MMP7 CIMAP1D CORO1A SMIM22 RASL11A ZFR2 CCL19 IL20 SYCE1L WNT10A SDR16C5 SOCS1 HRH1 PSMB9 SERPINB7 MINAR1 CPS1 NR1D1 LIPF CCDC180 CDH17 CDC20B CXCL1 GPRC5A CXCL5 PLPPR4 MT1E FAM186A ART5 CD8B CD19 PROM1 TCIM CD8B2 POSTN SLC25A27 PCBP1 CCL21 PCSK2 CXCL2 PIP MT1M FIBCD1 MS4A10 ATG9B SUCNR1 S100A2 PTPRZ1 GALNT9 PAX2 TG TMEM121 IRF4 SERPINB1 DNASE1L3 UTS2 GLDC MT1A TMEM225B H4C11 BOLA1 GPR171 ZCCHC12 HAPSTR2 CCL7 TMEM176A ISG15 ULBP1 MAL KLRB1 GZMB STRA6 DRC1 SAA1 STPG2 CEACAM5 FSCN2 H3C4 ZNF395 B2M CD27 CHRDL2 MUC17 DERL3 WNT6 IRS4 SCNN1G NFATC2 PDK4 ENDOG S100A8 MSTN UGT2B7 FCRL5 LCK IFITM1 SLC15A5 CAPNS2 ITGB6 WNT2 GFRA2 RASSF10 STAC3 HLA-F S100P SLC23A3 APOL1 ASCL1 RARRES1 SPATA31F3 UBE2QL1 COXFA4L3 CD7 MINDY4 HSD17B14 THBS4 SCGB1D2 CASS4 GZMA ACE2 QPCT TIMP1 S1PR4 NCOA7 MFAP5 EPHA2 SLAMF7 KLHL35 RASAL1 STAC2 GDF5 HLA-A TSC22D1 NFU1 EDN3 FASLG GSTP1 IFI27L2 ATOH8 B3GNT3 SYT8 ADGRF5 PRKCG CAPN8 JCHAIN MGAM TPM2 NRCAM CXCR3 GGT6 CCR1 MT1G KRT16 WDR93 TRIM31 ISG20 CHST11 AREG H3C15 PRSS3 APOBEC3G CYP4F22 CHL1 MS4A8 JSRP1 ANKRD22 KRT7 BMAL2 U2AF2 URGCP-MRPS24 NPAS3 KRTAP13-2 A2ML1 LHX9 ADARB2 MUCL1 GSDMA S100A14 HPGD IL5RA BEST1 SLC4A1 MX1 LXN BCAT1 PTPRH CD79A ZAP70 FOXA2 CES3 LYVE1 ID1 SLC5A8 GRIA3 CASR VTN

Column: 13039_2024_680_MOESM6_ESM.xlsx-DEGs_MHC_I_High-symbol
Genes (273): ISX PIP FSCN2 KLHL35 CXCL5 MT1E CDO1 HSD17B14 DUSP5 GLDC CCDC180 S100A2 IL12A FCRL5 GJB3 ANKRD22 PSMB9 MX1 BAIAP2L2 LIPF CCR1 NOX5 MYO16 GSDMA ID1 ADARB2 FIBCD1 AARD SCNN1G HLA-B NFU1 GSTP1 IRF4 ACY3 PCSK2 STRA6 TMEM176B UGT2B7 FNDC9 CCL21 CXCL8 S100A8 BST2 RBP1 DLL3 LIX1 ENDOG CCL2 HLA-A MS4A8 SLAMF7 CXCL6 HAS2 LAIR2 SDR16C5 MUC17 ATG9B ZIC3 EPHA2 BCAT1 MFSD2A SERPINB7 TG SERPINB1 SCUBE2 CTLA4 KRTAP13-2 SIT1 LHX9 SMIM22 ASCL1 S100A9 HPGD MINDY4 POSTN BAAT ISG15 TRIM31 CASR CD7 LXN LRRTM4 REEP2 WDR93 ZAP70 GGT6 FASLG S1PR4 SLC34A2 CORO1A PCBP1 SLC23A3 KLK5 BMAL2 CEACAM5 PTPRZ1 NR1D1 GALNT9 DEFB1 KRT19 SYCE1L ISG20 MLNR CDC20B CPS1 MGAM APOBEC3G TNFRSF9 MMP7 NPAS3 ARID5A PHLDA1 CYP4F22 CDX2 MT1G ZNF830 SOCS1 H4C11 KRT16 JCHAIN SLC4A1 MAL ACE2 ULBP1 SUCNR1 NFATC2 PPP1R16B CHRDL2 GRIA3 CAPN8 SEZ6L VTN TNFRSF12A SULT1C2 UBD B3GNT3 DCST1 NRCAM ADGRF5 PRR18 A2ML1 SCGB1D2 HLA-G IL5RA DRC1 U2AF2 SLC25A27 MSTN THBS4 PLPPR4 SAA1 WNT2 NCOA7 RARRES1 NCAM2 IFI27 UGT2B15 CXCR3 CD79A WNT6 SGCA MUCL1 ZFR2 SLC6A17 TMEM121 FKBP1B APOL1 GNA15 PTPRN STMN2 CXCL2 TMEM176A FAM186A QPCT HAPLN3 IL20 URGCP-MRPS24 PRSS3 RASAL1 ITGB6 STAC2 MT1A S100P FGFBP1 RASL11A CHL1 CHST11 JSRP1 CXCL1 KLRB1 SLC5A8 GFRA2 PLAAT4 FABP4 PROM1 DIPK1B IRS4 IFITM1 BOLA1 BEST1 PLA2G2D MFAP5 WNT10A TIMP1 TMEM225B RELN CASS4 ATOH8 PTPRH SPATA31F3 LYVE1 GZMA GPX7 SYT8 CCL7 EDN3 MS4A10 GZMB COXFA4L3 CAPNS2 SPINK2 FSTL3 H3C4 HLA-F ZNF395 B2M KRT6A UTS2 RASSF10 CD19 TSC22D1 CD8B IFI27L2 KRT7 MT1M MINAR1 GPR171 AREG HRH1 GZMH CD3D TPM2 CCL19 HLA-C CDH17 TCIM ZCCHC12 LCK CD8A STAC3 RGS16 SCGB1A1 FMO2 STPG2 DERL3 PRKCG PAX2 PDK4 MUC16 UBE2QL1 DNASE1L3 GPRC5A ANXA2 H3C15 GDF5 S100A14 ART5 SLC15A5 CES3 CD8B2 CD27 FOXA2 CIMAP1D

Column: 13039_2024_680_MOESM7_ESM.xlsx-DEGs_MHC_II_High-gene
Genes (390): FCRLA HLA-DPA1 APOE CETP CD300LG C6 PRND FNDC1 NALF1 HCK SNTN LIPF CD1B IL21R GIMAP7 CD96 CDH2 MTNR1A GZMA EPCIP TIGIT MYOC ENPP3 SLN CHRDL2 SRL FCMR CD79A MYBPC2 PRSS35 UNC5A VCAM1 MYOZ1 SIRPG LRRC2 PAEP C11orf21 FCER1A CD3E MYH3 MS4A1 MUSK GBP6 SIGLEC12 RASAL3 KLRB1 DYDC2 VAT1L IL1R2 CD247 CSNK1G1 UBD DRC1 SCN4A APOBEC3H SLA2 AMPD1 CD40LG CASQ1 ZNF474 FCRL1 EGFLAM SUSD3 SBSPON ZIC3 COL19A1 ZNF587 CCL19 XPNPEP2 ENPEP LILRB2 CLEC17A MYH6 HAPLN3 CCND2 NIBAN3 FGD3 HLA-DQA2 ITGAL ADAMTS19 RASSF10 CYP2A7 RSPO2 FFAR4 SASH3 NPR1 ARHGAP15 THEMIS SEMG2 RGL4 ADCYAP1 CD1C LAX1 ZBBX C1QB S1PR4 BTK SHANK1 TNFRSF9 HLA-DPB1 P2RY10 CDK19 CIMIP5 CD48 XIRP2 CTSC SIT1 DDIT4L LY9 SLC23A3 FILIP1 KANK4 CALHM6 BTLA PCOLCE2 ITGAD APOBEC4 TNNT1 PTN CD22 DNAH8 NRP2 TLR7 OLFML3 CD180 CD8A GZMM CXCL13 HLA-DOB DOCK2 FCHO1 LSP1 CCR2 RAC2 GPSM3 TCL1A ARHGAP9 SPN PDE5A FAM133A PTPN7 CD300LB GZMK SERPINF1 TNNI2 ACAP1 DOK5 C1QA SLC15A3 SKAP1 IRF4 SMIM43 PRKCQ CLIC2 SCG5 FCRL2 VPREB3 SLAMF1 HLA-DQB2 NCF1 GIMAP6 HLA-DRB1 CD27 IL2RA MYL3 RCSD1 TUBA4B GADL1 NELL1 CAPSL RAB42 UBASH3A MYRFL IL12B DNASE1L3 CCR5 H4C11 GPR171 MSTN PSTPIP1 PLEK CD300LF CCL24 NCAM1 ZAP70 SCN3B OTOA C10orf71 FCRL5 CD19 KBTBD12 MAL GPNMB GEM ADGRE1 CD79B FERMT3 GMFG RUNX3 SELE KLHL38 C1QTNF5 RGS16 LILRA6 TKTL1 GNG2 CYGB MYL1 MORN5 DENND1C ARL9 CD3D MEOX2 LRRC4C MYOZ3 SUCNR1 ROPN1L CYTH4 KLHL40 XCL2 HAS2 DKK3 CA3 CCR4 FXYD6 CSMD1 ITGB2 CFAP73 CDC20B SLAMF6 CRHBP FGF19 FCRL3 TMEM255A TMEM119 ARPP21 FGL2 CCDC80 KIF19 C3 SOSTDC1 BIN2 WFDC5 CD4 CD2 IL32 ACTC1 BGLAP STK32B TNFRSF13B C1S ITK MUC13 MYH7 LYZ FOXJ1 LUM ITM2A TEKT1 JAK3 LRRC74B TNFRSF1B HTR2A GBP5 RXFP3 LST1 SELL ACKR1 PROC ACY3 CD6 FOLR2 HLA-DQA1 SLC19A3 SYNPO2L CD8B CAMK2A DNAI2 TRAT1 SLAMF7 GFRA2 CHST11 ALDH1A1 ETV4 CCDC3 ADORA1 ADAM23 FASLG TRPV2 TRDN DNER CXCR3 MYOM2 CRTAM CEL CD5 SLAMF8 CCL8 CFAP77 SIGLEC7 STRA6 CIBAR2 LY86 PLA2G2D MEOX1 TBX21 CD1E CD3G CORO1A ACTN2 CHRNA1 FCER2 DUSP26 DCN MYPN MYOM3 SLC6A17 CDHR4 IL2RB ABCA13 SCART1 BMPER CLEC10A H3C4 PPP1R16B EOMES TTC29 GPR174 HLA-DOA CASQ2 DPT CD300C MYL2 LTB ITGA8 EREG NTRK1 PTX3 FAM216B WDFY4 TGFBI ASTN1 SAMD3 PLCG2 ALOX5AP GSN BCHE GIMAP4 ST8SIA4 SIGLEC14 FABP4 SUSD2 TECTB TIFAB CD69 NEU4 CPVL BCAT1 TREML2 NRAP ACTA1 BMP4 ABCB1 PRF1 PVALEF SV2A NCKAP1L APOC1 RAB37 IL10RA LOC124903372 SELPLG GALNT9 HLA-DRB5 CHIT1 IL12RB1 CNR2 ALB GNLY SMYD1 MYOM1 CD244 CYTIP CPZ CYP4F12 LAPTM5 SEZ6L SEC14L6 TNNI1 TTC24

Column: 13039_2024_680_MOESM7_ESM.xlsx-DEGs_MHC_II_High-symbol
Genes (389): GIMAP4 MUSK GZMK ASTN1 CD247 ITGB2 BGLAP SLC6A17 IL32 PSTPIP1 TNFRSF13B EREG MYH3 SCN4A EPCIP CD27 CORO1A MYH6 IRF4 CYP4F12 OLFML3 MEOX1 VPREB3 ACTA1 RGL4 APOBEC4 ITM2A CFAP73 PPP1R16B STK32B ALOX5AP GADL1 DYDC2 DNAI2 CXCL13 H3C4 CCL19 KBTBD12 FCRL5 SELPLG GNG2 CA3 CDK19 SUCNR1 SBSPON C1S PRND CIBAR2 CCDC80 P2RY10 GPR171 SCN3B RAC2 CD180 FAM133A IL12B BCAT1 PROC SLAMF8 LYZ SLC15A3 HLA-DQB2 ALDH1A1 TRDN ARHGAP15 GPSM3 PTPN7 RCSD1 CETP TIGIT JAK3 NCF1 ITGAL CHRNA1 SASH3 CASQ1 CCND2 FCER2 RAB37 TEKT1 NCKAP1L GBP5 SAMD3 ZNF587 PAEP CRHBP ACKR1 UBD SUSD2 GMFG FASLG LAX1 SCG5 TUBA4B SNTN CD1B NRAP FABP4 MYL3 CXCR3 PTX3 GIMAP7 SMYD1 DNASE1L3 PLA2G2D NRP2 MYOZ1 MYOM3 XPNPEP2 CYGB BCHE ZAP70 BTLA MSTN NCAM1 LUM UBASH3A APOC1 ARL9 ITGAD FNDC1 RGS16 FGD3 ACY3 HLA-DQA1 HAPLN3 CALHM6 LILRA6 CD300LB CD300LG CSNK1G1 EOMES GEM IL12RB1 CD8B MYOZ3 IL2RB KLHL40 TTC29 HLA-DQA2 ABCA13 GPR174 SKAP1 CAMK2A ADORA1 DNER OTOA CD19 DPT GNLY FCRL3 SUSD3 LTB TREML2 PCOLCE2 MYOC S1PR4 VCAM1 ADAM23 SIGLEC7 SLN NPR1 KANK4 CD69 MYRFL CYP2A7 PLCG2 GIMAP6 CNR2 COL19A1 ETV4 SEZ6L C6 CCR5 H4C11 FCRLA CPVL LRRC2 MYPN DENND1C CD3G TECTB CRTAM SLAMF6 SELL MYBPC2 GFRA2 CIMIP5 MYL2 DCN ACTC1 ENPEP CD8A HLA-DPA1 MORN5 TKTL1 SHANK1 CCR2 HTR2A MYOM2 SPN CD40LG SLC19A3 STRA6 TBX21 CD1E DOK5 SRL DNAH8 TCL1A FERMT3 RXFP3 PLEK CYTH4 FCRL1 AMPD1 PRSS35 TNFRSF9 MS4A1 CLIC2 APOE DRC1 SOSTDC1 CDH2 FCMR APOBEC3H CPZ C1QB CD6 CCL24 TTC24 GBP6 CD4 MTNR1A XCL2 ZNF474 RASSF10 TNNI1 MYH7 SIGLEC14 CYTIP XIRP2 BMP4 TRAT1 CD3D CASQ2 GPNMB CD244 MYL1 ALB CDC20B MAL CD79B MUC13 ADGRE1 CD2 ARPP21 TNNT1 FOXJ1 CD96 ROPN1L KLRB1 HLA-DOA RUNX3 TNNI2 ADCYAP1 TNFRSF1B CFAP77 FCER1A CD5 SLC23A3 ABCB1 SEMG2 PDE5A LY86 KLHL38 CSMD1 HLA-DRB5 CCL8 LRRC74B FOLR2 CCDC3 KIF19 CD300C C10orf71 IL2RA THEMIS FXYD6 NEU4 GSN ADAMTS19 CD1C CD22 DDIT4L C1QA BMPER RAB42 ITGA8 CDHR4 SYNPO2L ENPP3 CHST11 MEOX2 ST8SIA4 CLEC17A SV2A LY9 ZIC3 BTK FGL2 TGFBI FCRL2 FFAR4 CHIT1 UNC5A MYOM1 GALNT9 CD300LF GZMA LST1 SIT1 TMEM255A SMIM43 SEC14L6 RSPO2 CCR4 IL1R2 PTN IL21R FGF19 TMEM119 DOCK2 ACAP1 HAS2 C11orf21 SLAMF7 HCK SIGLEC12 EGFLAM CD3E FILIP1 PVALEF CD48 ZBBX LIPF LRRC4C CLEC10A SELE CEL WFDC5 FAM216B C3 ARHGAP9 TRPV2 HLA-DRB1 SLAMF1 HLA-DOB CHRDL2 CTSC WDFY4 BIN2 HLA-DPB1 C1QTNF5 CAPSL RASAL3 LAPTM5 SIRPG TIFAB SLA2 DKK3 SERPINF1 LSP1 NELL1 IL10RA NALF1 GZMM ACTN2 SCART1 PRKCQ DUSP26 LILRB2 NIBAN3 VAT1L TLR7 ITK FCHO1 CD79A NTRK1 PRF1

Column: 13039_2024_680_MOESM8_ESM.xlsx-DEGs_MHC_High-gene
Genes (195): PYHIN1 STC1 VSIG4 CD79A CCR7 MYH6 ADGRF1 OR51C1 GIMAP8 PNCK ITGB8 SLAMF7 CD6 MS4A1 GZMM SH2D1A GBP4 CXCL9 MKRN3 GIMAP1 CD3D TNFAIP8 CD79B IL2RB CCR5 TIMD4 EPHA4 FGL2 PRKCQ EBI3 HCLS1 PRF1 CCL24 CA1 HLA-DPB1 SIRPG HLA-DPA1 GNLY PCDHAC1 TNFRSF17 CXCR5 ABCD2 IL18RAP ITGAL BRINP3 SNX20 JAML DENND6B ICOS LILRB2 NIBAN3 CCNL2 HSD17B1 SLC38A4 GALNT13 RAB37 BLK CD3G CYRIA C1QA FERMT1 PTPRC CRISP3 RAB3C SLA2 HCST SDC3 TGM4 TBC1D10C ZAP70 SLC30A2 B3GNT6 DCT IL12RB1 C1QB CYBA GPSM3 GAL TRAF3IP3 TLL2 XCR1 SPTSSB CD1D NLRP7 SMTNL2 CD8B UBASH3A HLA-DQA1 CD40LG LAX1 PLAC8 CD7 CTSW ABCC11 PCDHA7 AIM2 CD96 CD27 CD244 PSMB9 LTB GPR171 KCNC2 FASLG DYNC2I1 DAPP1 CTSG CD5L RUNX3 CXCL12 ADGRE1 RCSD1 C16orf54 KCNJ10 NUSAP1 CCR4 SUCNR1 NKG7 CD247 DDC C1QC GNGT2 CD163 GZMA LRRC25 MEP1A PCID2 GPR18 SLC4A1 PCDHA11 GIMAP5 CD5 FABP4 MZB1 CLEC10A ADGRG5 GZMK CST7 EIF2B5 AOAH MCCC2 DOK2 TESPA1 RHPN1 CPNE7 CRTAM TRAT1 HLA-DOB PCDHA12 C1orf162 GBP5 CD38 CD3E CALHM6 CXCR3 MRNIP CCL5 CXCR6 KLRB1 SRGN ARHGAP30 KLRK1 GZMB CD69 NLRP2 CD2 CD8A LGALS2 SIGLEC11 GABRA3 IGLL5 ACTL8 SLAMF8 CLDN4 OR51E2 MMP26 JCHAIN GZMH TIFAB TNFRSF8 LCK IL2RG GIMAP4 RAC2 SLAMF6 CCR2 STK36 BMX HDC SIT1 MRC1 ART5 P2RY10 GIMAP7 CETP

Column: 13039_2024_680_MOESM8_ESM.xlsx-DEGs_MHC_High-symbol
Genes (196): CD5L CTSG PRF1 UBASH3A DDC FGL2 CD96 HLA-DOB IL12RB1 RAC2 MCCC2 OR51C1 RHPN1 CD6 LILRB2 GPSM3 CA1 TRAF3IP3 SIGLEC11 JCHAIN CLEC10A CYBA CALHM6 DENND6B FASLG PLAC8 TBC1D10C SLAMF7 CCL24 HLA-DPB1 CRTAM PSMB9 AIM2 RCSD1 C1QB NLRP2 DYNC2I1 MMP26 CD8A TGM4 XCR1 TNFAIP8 TESPA1 PRKCQ GZMA CCR4 CXCR5 ITGB8 CETP CD27 IL18RAP GPR171 SDC3 CXCR3 CD247 FERMT1 CCNL2 HCLS1 LAX1 GIMAP5 PYHIN1 STK36 TRAT1 MEP1A GIMAP4 SIRPG CD3E CST7 DAPP1 CD8B IL2RG EBI3 LRRC25 B3GNT6 SUCNR1 CCR5 NLRP7 TNFRSF8 CRISP3 ART5 C1orf162 DOK2 SIT1 GPR18 CD40LG EPHA4 GZMM GBP5 P2RY10 SLAMF8 HLA-DQA1 GZMK ZAP70 CD69 CD3D CCR7 HCST MS4A1 LGALS2 CLDN4 IL2RB LTB GIMAP1 CD1D LCK JAML PCDHA11 GZMH MKRN3 GBP4 CD79B ABCD2 RAB3C C1QA HSD17B1 GIMAP7 ABCC11 GALNT13 KCNJ10 CD5 TNFRSF17 OR51E2 SMTNL2 BMX PCDHA12 HDC ARHGAP30 ITGAL CD2 CCR2 NKG7 CXCR6 FABP4 NIBAN3 CD38 CD163 KCNC2 TIFAB TIMD4 CD79A KLRB1 HLA-DPA1 CXCL9 PCDHAC1 ADGRF1 RAB37 CPNE7 MYH6 GNLY SH2D1A CYRIA C1QC CD3G SRGN RUNX3 NCOR2 SLA2 BRINP3 GAL EIF2B5 PCID2 SLC30A2 ACTL8 GABRA3 ADGRE1 MRC1 CCL5 GZMB TLL2 SNX20 DCT SPTSSB GNGT2 SLC4A1 ADGRG5 PNCK CXCL12 CD244 MRNIP VSIG4 C16orf54 ICOS NUSAP1 BLK SLC38A4 CTSW SLAMF6 PCDHA7 AOAH STC1 IGLL5 CD7 MZB1 KLRK1 GIMAP8 PTPRC

Column: 13039_2024_680_MOESM9_ESM.xlsx-DEGs_MHC_High-gene
Genes (30): CXCL10 CTLA4 PLA2G6 HLA-C MNX1 C1S HLA-A TAP2 SERPING1 DUSP4 BAGE C1R PTPRC PLA2G1B HLA-B GATA3 CXCR2 HLA-G SMPD3 CXCL5 LILRA4 CD96 CD3D LGALS3 FCGR1A PSMB9 PPBP IL24 LTA PASD1
